Paper: PMC5794332
Source: Rummagene, which extracts columns of genes from supplementary tables. Genes are given as human symbols even where the study used another organism, and not in the table's order.

Column: pbio.2002399.s014.xlsx-Hoja1-Symbol
Caption: mitotic spindle organization were differentially expressed in the hippo (RNAi) RNA sequencing analysis (RNAseq) (**S1 Table**)  Up- and down-regulation in the hippo (RNAi) RNAseq of genes involved in the cell cycle.Selected up- or down-regulated genes in the RNAseq of hippo (RNAi) animals involved in cell cycle. Each column contains the following information: PlanMine code (74), gene name, gene symbol, E-val (indicating homology with the predicted gene), fold change, adjusted p-value, gene function, and bibliography. Studies demonstrating the role of each gene in the cell cycle or its relation with Hippo pathway are cited. The p-value is adjusted to an FDR of 0.05. FDR, false discovery rate; RNAi, RNA interference; RNAseq, RNA sequencing analysis.(XLSX)  Click here for additional data file
Genes (11): AFDN, IGF1, CNTRL, BUB1, PLK1, KIF2A, ANAPC1, LIPA, CROCC, RASSF1, GRN
